Paper: PMC6401248
Source: Rummagene, which extracts columns of genes from supplementary tables. Genes are given as human symbols even where the study used another organism, and not in the table's order.

Column: NIHMS1517348-supplement-9.xlsx-crRNA_and_sgRNA_list-Unnamed_1
Caption: The target site sequences for crRNAs and oligonucleotide sequences are available in Supplementary Tables **6**
Genes (9): AR, FANCF, NPY1R, VEGFA, CFTR, DNMT1, RUNX1, EMX1, HBB
